Paper: PMC11188533 (part 1 of 4)
Source: Rummagene, which extracts columns of genes from supplementary tables. Genes are given as human symbols even where the study used another organism, and not in the table's order.

Column: 12993_2024_240_MOESM2_ESM.xlsx-Figure_3A_VolcanoPlots-Unnamed_2; 12993_2024_240_MOESM2_ESM.xlsx-Supp_Figure_7A-Unnamed_34
Genes (113): ACTG1, STMN4, TUBB, CALM3, TMSB10, RPL19, RPL13, EEF1A1, MAL, COX4I1, GSN, YWHAB, YWHAH, PEBP1, RPS21, RPS8, CALM1, SCD5, FA2H, RPL37A, SLC12A2, GATM, RPL11, RPLP1, RPL37, PGAM1, RNASEK, SLC25A4, RPS15, ERMN, PTMA, GAPDH, RPS27A, RPS29, MOG, CD81, ALDOA, PPIA, GRM3, COXFA4, CLDN11, HSPA8, CDH20, KCTD13, NRGN, UBC, COX6C, PRR5L, TUBA1A, STMN1, DYNLL1, MAP1LC3A, EIF1, ST18, RNF220, UBB, COX7C, PLP1, UQCR11, YWHAQ, MDH1, MIF, SEC14L5, FTH1, MBP, GJC3, SUB1, CKB, CALM2, MAG, NDUFA3, UCHL1, CD9, ITM2B, ELOB, CAMK2N1, PPP1R16B, FAU, TUBB4A, ATP5F1B, CNP, COX6B1, SYT11, CST3, NR1I4, PKM, CRYAB, RPSA, APOE, TUBB2A, ENPP2, RPS24, RPL35A, RPL41, TMSB4X, TSPAN2, HSP90AA1, ACTB, ASPA, APOD, CCK, CHCHD2, LAMP1, QKI, CAPS, GPX4, HSP90AB1, COX8A, PCP4, BCAS1, PTMS, BEX2, PLCL1

Column: 12993_2024_240_MOESM2_ESM.xlsx-Figure_3A_VolcanoPlots-Unnamed_10; 12993_2024_240_MOESM2_ESM.xlsx-Supp_Figure_7A-Unnamed_42
Genes (464): TNR, DPYD, NDST4, CNKSR2, PTPRT, PPM1E, GRM5, CPNE4, SLC35F4, ICA1, CBFA2T2, FSTL4, SORBS1, SHANK2, MYO16, SPOCK1, PRKCE, SVOP, NRXN3, PIP5K1B, FSTL5, KCND3, TCF20, NEGR1, GALNT18, RAPGEF4, CSMD3, PHACTR1, TAFA1, PTPRO, DAB1, SGCD, ADGRL3, ZFPM2, ENTREP2, TANC2, FMN2, NTRK3, XKR4, ERC1, DPP10, ARMC9, MMP16, EFNA5, CTTNBP2, DYNC1I1, CACNA2D1, NCOA7, FAT3, CNTN3, SLC35F1, ELAVL2, CERS6, NRP2, NKAIN3, PTCHD4, SYT16, PTPRG, PTPRR, LRRTM4, GUCY1A2, RASGEF1B, HIVEP3, SGIP1, DOCK3, ZMAT4, ERC2, CADPS2, GRK3, AGBL4, SLC2A13, TMEM108, RIMS1, PKNOX2, SRRM4, SHISA9, NELL1, PLEKHA5, DLGAP1, XYLT1, ARL15, PRKG1, GALNT13, WNK2, SAMD12, PCSK2, CDH4, TMEM191C, ANO6, GABBR2, SLC4A4, PDZRN3, PCNX2, DSCAM, JAKMIP2, GABRB2, PIGK, CAPS, KLHL3, DIP2C, CDH9, GRAMD1B, DNAJC1, IL1RAPL1, ESYT2, PLCB1, AK5, KLHL29, EPHA3, CACNB2, RYR2, CACNA1C, HECW1, KSR2, KALRN, CACNA1A, RYR3, TRIO, PLCXD3, RGS17, UNC79, LSAMP, USP29, TENM1, SLC4A10, FBXO34, PTPRZ1, CLVS1, UNC5D, KCNH7, EPHA6, OSBPL6, PRMT8, TRIM9, UNC13B, KCNH1, ROBO1, TENM2, SRRM3, MICAL2, FGF12, CCDC85A, ANKFN1, HOOK1, FRMD4A, ADAM12, SPHKAP, REEP1, EPHA5, BRINP1, PRICKLE1, GRIA1, ATP9B, HS3ST4, SOBP, KCNK10, PAN3, KCNC2, DACH1, DAG1, CSNK1G1, FAM135B, RAB40B, KIAA1217, P2RY14, HS6ST3, PRR16, SGSM2, ABR, LINGO2, ST6GALNAC5, NEBL, CADM2, CSMD2, RIMBP2, DOK6, RGS7BP, CCDC148, NAV3, RBFOX3, WDR17, CELF4, SETBP1, NELL2, PPFIBP1, HAP1, CDH12, SLIT3, ADGRB3, GRIN2B, TRPM3, PAK3, MACF1, TJP1, CDK14, NT5C2, SCN8A, PACSIN1, NTNG1, ACTN1, NRG3, SYT1, CLSTN2, AFF3, SSBP2, IGSF9B, ABLIM1, CADM1, SYNE1, NRCAM, TRERF1, RAPGEFL1, KHDRBS2, LMO7, ALCAM, CIT, FGF14, CSGALNACT1, TTLL11, ARPP21, KCTD16, ADCY8, LHFPL3, NALF1, PDE1A, RNF169, RGS6, RIT2, GRID1, AKT3, JAZF1, DALRD3, LRRC7, PDE4D, KLF12, AUTS2, GRIA2, UNC13C, CAMK2D, BCL11B, GRIN1, GABRG3, NAV2, PCDH7, MLIP, SOX5, MSRA, CACNA1D, OPCML, EML6, FRAS1, TNIK, MACROD2, FGD4, RIMS2, BRINP2, GRM8, AHI1, SNTG1, TOX3, HCN1, DCLK1, PTPN12, KCNQ5, MAP2, KCNJ3, TIAM1, PACS1, ANKS1B, AFF2, ASTN2, CDH18, CNTN5, CCSER1, GABRB1, CELF3, KCNIP4, GPCPD1, GABRA2, DNER, SIPA1L1, FARP1, TMEM132D, SIDT1, TENM4, BTBD9, TRPC5, PLXNA2, KLHDC10, ASTN1, STXBP5L, COL25A1, INPP4B, CELF1, ZEB1, ACP1, UNC80, MCTP1, DLG2, CCDC30, CAMK4, CNTNAP2, NMNAT2, NEDD4L, GRM7, DGKB, CNTN6, SLC44A5, MCU, GPR158, CDK8, RGS7, RBFOX2, ATXN7L1, MED12L, DGKG, ARHGAP6, KCNJ6, RNF150, DPP6, BICDL1, RTL4, DTNB, TTC19, CACNA1B, CSMD1, GALNTL6, R3HDM1, GRIP1, TENM3, TRANK1, STXBP5, MAGI3, IQSEC2, CAMK2A, GRM1, CFAP54, ROBO2, TMTC1, PPP2R2B, DMD, DOCK7, CDH2, BRINP3, SNTB2, RASAL2, UPP2, ME3, GABRB3, ASIC2, MYT1L, LMO3, MAPK10, NEXMIF, CELF2, PBX1, HIVEP2, CHRM3, PID1, KCNT2, LIN7A, ANO3, KCNB2, NOL4, ZFYVE28, ATRNL1, RELN, RALYL, LRRC4C, NWD2, STRBP, ADCY9, LRFN5, MBD5, NTM, PCDH15, PTPRJ, CNTN1, STAU2, SLIT2, PDZD4, ARHGAP26, MGAT4C, CACNA1E, DAPK1, NRXN1, CDH8, GLS, GRIA3, FBXL17, ZRANB2, CAP2, RBFOX1, MTUS2, UBE3A, ATP8A2, SSBP4, FRMPD4, SYBU, RIPOR2, LRRFIP1, NRG1, CDH13, RAP1GAP2, CALN1, SORBS2, NTRK2, PPFIA2, ENAH, RPS6KA3, PTPRN2, PTPRS, RASGRF1, PDE10A, OCRL, NUMB, APBA2, AHCYL2, SPTBN4, SGCZ, SERGEF, CADPS, KCND2, CTNND2, DIAPH2, CPLANE1, LRFN2, DOCK4, DENND1A, TAFA2, NSF, FRY, NRG2, HDAC9, PLXNA4, SCHIP1, ILDR2, MATK, NLGN1, GRIA4, HTR2C, WWC1, CNTN4, GALNT17, LARGE1, RORA, EPHA10, RFX3, ATXN1, DLGAP2, PRKAG2, GRIN2A, SORCS2, PDZRN4, SCN1A, SYT14, BSN, SPRED2, THRB, EXT1, SH3RF3, OXR1, KCNMA1, ST7

Column: 12993_2024_240_MOESM2_ESM.xlsx-Figure_3A_VolcanoPlots-Unnamed_18; 12993_2024_240_MOESM2_ESM.xlsx-Supp_Figure_7A-Unnamed_66
Genes (136): APBB1IP, ATP5MC3, ITM2B, TUBA4A, COX4I1, C1QB, GAPDH, TMSB10, UQCRQ, CAMK2N1, LRMDA, COX6B1, ACTG1, UNC93B1, TMCC3, TGFBR1, C1QC, BMP2K, CFH, COXFA4, RUNX1, NDUFA11, CAPS, ANKRD44, HEXB, ATP5PF, IVNS1ABP, CFL1, HSP90AA1, COX5B, ATP5F1E, RPS21, IKZF1, HPGDS, PPIA, CCR5, CHCHD2, WASF2, PKM, MIF, ALDOA, C1QA, LAIR1, FTH1, CCND3, HSPA8, TPT1, UCHL1, COX8A, CALM3, PENK, RPLP2, YWHAE, PLP1, INPP5D, RPS7, CALM1, ATP5MF, NACA, TUBB, CX3CR1, PTPRC, PIK3AP1, LYN, PIP4K2A, UBL5, COX7C, HSP90AB1, NCDN, UBB, TUBA1B, TMSB4X, RPLP1, OAZ1, COX6C, RPL41, BEX2, ARPP19, ATP5PD, TREM2, DOCK2, SELPLG, PPP3R1, LY86, FAU, YWHAH, ATP5F1B, MDH1, CALM2, PCP4, RAB3A, RPL38, CCK, PGAM1, RPL30, RPL8, DYNLL1, ACTB, RPL27A, ATP5MC1, CHCHD10, PEBP1, GPR34, YWHAB, MYO1F, RPL23, NRGN, ZFHX3, RPL35A, ATP5MK, ELOB, RPL19, ENTPD1, PAG1, SUB1, DOCK8, LAPTM5, RREB1, RPL37, TUBB2A, RPS29, CTSS, RPL27, SLC25A4, SLCO2B1, RPL28, P2RY12, EPB41L2, RPL13A, FYB1, NME1, P3H2, MBNL1, UQCR11, STMN1, TUBA1A

Column: 12993_2024_240_MOESM2_ESM.xlsx-Figure_3A_VolcanoPlots-Unnamed_26; 12993_2024_240_MOESM2_ESM.xlsx-Supp_Figure_7A-Unnamed_74
Genes (455): OPCML, TMEM117, PDZRN4, CNTN5, ADAM12, LUZP2, CDH2, ASIC2, RALGAPA1, GALNT17, GRM8, AFF3, SLC8A3, KCNH7, SGCD, NRG2, TRPS1, GPHN, RGS6, SAMD12, XKR4, HECW2, CNTN3, BRINP2, ST6GALNAC5, SEC61A2, WDR17, CNTN4, KALRN, NYAP2, DGKG, KCNJ3, CTTNBP2, BICD1, ROBO2, DLG2, ABHD18, GRIA4, DYNC1I1, P2RY14, KCNC2, ENOX1, NCAM2, SLC24A2, PRKG1, ST7, PTPRZ1, CDH4, NRXN1, CACNA1B, RABGAP1L, CCDC30, FMN2, KLHL29, ASTN2, HS6ST3, GRM1, FAM135B, ERC2, PI4KA, CACNA1E, GRIK2, ADGRL3, NEBL, CPEB3, MAPK10, AOPEP, MLLT3, NAV1, GRAMD1B, SIDT1, KHDRBS2, SORBS1, TNR, GUCY1A2, GABRB3, CAMK4, OXR1, IL1RAPL2, TAFA2, SYT16, COL25A1, PTPRK, PAK5, MTUS2, TMEFF2, AMPH, DNAJC6, TMEM178B, EPHA3, NTNG1, STXBP5L, TOX3, TENM2, EFNA5, HS6ST2, GRIA1, FRY, TSPAN5, CSRNP3, NCAM1, NTM, BRINP3, ANK3, PTPRR, CAPS, NLGN1, AUTS2, UNC79, RIMS1, ZFPM2, EDA, PCDH11X, CNTN6, DCLK1, ACACA, ESYT2, NALF1, SH3RF3, RBFOX2, PTPRN2, GABRA2, LMO3, ME3, SHANK2, RGS7, NPAS3, TMEM132B, PCNX2, TNIK, EPHA10, DTNB, EHBP1, EML6, FGF12, RELN, SCN8A, TENM1, TRIM9, ARPP21, KSR2, CLSTN2, GABRB1, HIVEP2, LIMCH1, KCNJ6, FAM219A, AFDN, PDE4B, PPM1E, PDZRN3, IL1RAPL1, ILDR2, DOK6, DGKB, FGF14, NFIB, FRMPD4, TNRC6C, SGCZ, TMEM108, ATRNL1, ENAH, CAP2, NRG3, RALYL, CADPS, ADGRB3, LRFN5, MGAT4C, NRXN3, UBE3A, TJP1, CNTN1, NRG1, DOCK3, SCHIP1, LRRTM3, SLC35F1, ANK2, PLCXD3, NAALADL2, MYT1L, NDST3, CCSER1, RASGEF1B, CIT, CERS6, CDH12, NEGR1, GRIA2, KCND2, AK5, RAPGEF4, USP29, SRGAP3, ICA1, NRP2, UNC13B, PTPRD, ROBO1, PBX1, TSHZ3, RIT2, OTUD7A, CNTNAP2, TRIM46, AKAP6, GABRG3, KIRREL3, RTL4, TIAM1, PPFIA2, CADM2, SHISA9, SLC4A10, MAGI1, MYO16, CSMD1, MRTFB, UNC80, KCNMA1, KLF12, DAB1, CPLANE1, TAFA5, ANKRD28, NEDD4L, SEMA6D, PDE1A, GALNT18, RBFOX3, ZMAT4, SLC35F4, NALCN, EPHA5, CELF4, CELF2, SORCS2, EDIL3, ATXN1, DCC, DACH1, EXT1, ANKS1B, SLC44A5, TMEM191C, STRBP, SGIP1, PCDH7, PTCHD4, DGKI, NBEA, JAZF1, GRM7, OSBPL6, CDH9, ADCY8, FRAS1, PACSIN1, RYR3, ACP1, RYR2, GRIA3, CTNNA2, GRID1, GRIP1, CHRM3, PLEKHA5, GRIN2B, PAM, PRICKLE1, NRCAM, RBMS3, SYT7, DPP6, CACNG3, MMP16, DPP10, CDH10, SNTG1, MDGA2, CACNA2D1, PCSK2, PDE10A, CCDC85A, SRRM4, MICAL2, RORA, REV3L, PRICKLE2, CTNNA3, SHISA6, FARP1, MLIP, MICAL3, LHFPL3, MSRA, KCNQ5, SOBP, XYLT1, HECW1, GPATCH8, DLGAP2, DMD, ADARB2, PHACTR1, GABRB2, DNER, EPHA6, JAKMIP2, SRRM3, SETBP1, EML5, ELAVL3, HCN1, NELL1, BICDL1, SPTBN4, PAK3, KIAA1217, TTC19, DSCAML1, THRB, OSBPL10, KCTD16, DIP2C, LRRTM4, CAMK2A, PKNOX2, FSTL4, CACNA2D3, PPP1R12B, SEMA6A, SORCS3, LINGO2, CALN1, CDC42BPA, ARMC9, MBD5, DLG1, UNC5D, CFAP54, NOL4, CTNND2, SORCS1, TRERF1, PTPRG, CDK14, ENTREP2, NWD2, GRIN1, DNM3, CDH13, AHI1, GRIN2A, PCDH9, CTDSPL, KCNQ3, CDH8, TENM3, NCOA1, MACROD2, LRFN2, TAFA1, TOM1L2, PDE4DIP, GRID2, MAPT, TENM4, CDH18, SYT1, RALGAPA2, TMEM132D, FSTL5, KCNK10, UNC5C, PIP5K1B, SLC25A27, NTRK2, LRRC4C, SLIT3, BRINP1, PPP2R2B, RIMBP2, GALNT13, MAGI3, B3GALT1, DSCAM, GRM5, KCNB2, SLCO3A1, RIMS2, SEZ6L, LRRC7, KCNIP4, FRMD5, GRIK1, PTK2, MAGI2, GALNTL6, SERGEF, LRP1B, RIPOR2, CSPP1, R3HDM1, UPP2, SYBU, PCSK5, WNK2, LMTK2, NMNAT2, LMO7, HS3ST4, ASTN1, GABBR2, AGBL4, UBE2E2, PLCB1, DAPK1, MAP2, ANKFN1, GPR158, TTLL11, DLGAP1, APBA2, NKAIN2, NTRK3, PTPRT, UNC13C, RFX3, NKAIN3, CSMD2, CACNB4, DPYD, LSAMP, RASGRF1, ERBB4, PEX5L, SLC4A4, ABLIM1, RBFOX1, ABLIM2, KCND3, CHKA, SYNE1, TRPM3, SORBS2, SHTN1, CACNA1C, SOX5, CPNE4, PDZD4, EPB41L4B, PCDH15

Column: 12993_2024_240_MOESM2_ESM.xlsx-Figure_3A_VolcanoPlots-Unnamed_34; 12993_2024_240_MOESM2_ESM.xlsx-Supp_Figure_7B-Unnamed_50
Genes (268): MGAT4C, CNTN4, MACROD2, SORBS2, ARPP21, GALNT13, CCSER1, DAB1, NMNAT2, LHFPL3, CAMK2D, GRIA4, NALF1, PDE1A, LRRTM4, SYT16, BRINP1, ZEB1, GRIA1, ADGRL3, NRXN1, DGKB, TRPM3, GRM8, RBFOX3, TRERF1, PTPRN2, CADM1, ROBO1, STXBP5L, TAFA2, MAP2, GRM1, FUT9, UNC80, ADARB2, FGF14, PRR16, NEDD4L, GUCY1A2, PDZRN4, PACS1, RIMS1, OPCML, MACF1, BRINP3, DPYD, CDH18, SORBS1, PDZD4, ENTREP2, BAIAP3, PTPRG, ICAM5, GRIN1, FNBP1L, CEP112, SCN8A, CTNND2, PRKG1, RGS6, SNTG1, LARGE1, ATRNL1, PIP5K1B, DPP10, CAMKV, SAMD12, SHANK2, ERC2, RBFOX2, CACNB2, PAK3, CACNA2D3, CAPS, FSTL5, HTR2C, ABLIM1, CACNA1E, PTPRZ1, ATXN1, AFF3, HDAC9, GRIA2, KCNIP4, MAPK10, HECW1, FMN2, CHRM3, SHANK1, SYT1, DYNC1I1, NKAIN3, CACNA2D1, SLC35F1, SLC2A13, SLC35F4, HCN1, LUZP2, SOBP, PACSIN1, LRRC7, CACNA1A, SPOCK1, LRRC4C, NRG3, NEBL, KLF12, SGIP1, MYT1L, DCLK1, MCTP1, RIT2, KCND2, RIMS2, NAV2, CELF4, PAM, KCNJ3, ICA1, AK5, GABBR2, CNTNAP2, CADPS2, USP29, CDH2, GRM5, SSBP2, CFAP54, HS6ST3, GABRB2, NLGN1, RGS7, RTL4, KSR2, SSBP4, NYAP2, CACNA1D, NRG1, TANC2, ANO3, RBFOX1, PPM1E, LRFN5, SGCZ, TENM3, PPP2R2B, SGCD, GRIN2B, PLXNA4, OSBPL6, TENM2, KHDRBS2, ADAM12, CDH13, CSMD1, PBX1, LDB2, DIP2C, NOL4, CALN1, ARHGAP26, ASTN2, DSCAM, HIVEP2, GRIN2A, RFX3, GPR158, CDH4, TRPC5, TENM4, FCHSD2, RYR3, WDR17, DMD, AGBL4, INPP4B, KCNMA1, PPFIA2, RAPGEF4, TAFA1, GABRB3, CNTN1, GABRB1, UNC79, MATK, DOK6, GRIP1, THRB, EPHA5, NRXN3, MMP16, PCSK2, GRIA3, SLIT3, LINGO2, NEGR1, NTRK2, SVOP, NAV3, CNTN5, PRKCE, NTRK3, CNTN6, RYR2, CAMK2A, NRCAM, UNC5D, PCDH15, TNR, LSAMP, TENM1, NTNG1, CLSTN2, KCTD16, SLC7A14, CDK14, GPC6, FRMD4A, GABRG3, CNTN3, UBE3A, CCDC85A, ATP8A2, SYN2, EPHA7, FGF12, CACNA1C, CDH8, ASTN1, ADGRB3, HS3ST4, KCNB2, ROBO2, PDE4D, KALRN, PLCB1, CELF2, GRID1, KCNQ5, KCNH7, DLGAP1, DLGAP2, GABRA2, PDE10A, PTPRT, NTM, ME3, DPP6, FAM135B, XKR4, FRMPD4, NXPH1, P2RY14, ASIC2, RALYL, DAPK1, PCDH7, XYLT1, FAT3, STAU2, GALNTL6, KIAA1217, NELL1, AHI1, ALCAM, EPHA6, RORA

Column: 12993_2024_240_MOESM2_ESM.xlsx-Figure_3A_VolcanoPlots-Unnamed_42; 12993_2024_240_MOESM2_ESM.xlsx-Supp_Figure_7B-Unnamed_58
Genes (22): PTGDS, CD9, APOD, MAL, MAG, ENPP2, PLP1, MOG, ARHGAP23, CAPS, ADIPOR2, MT-ND1, ASPA, MT-CO1, GJC3, MT-ND2, MT-CO2, MT-ATP6, CLDN11, SCD5, MT-CO3, MT-ND4

Column: 12993_2024_240_MOESM2_ESM.xlsx-Figure_3A_VolcanoPlots-Unnamed_50; 12993_2024_240_MOESM2_ESM.xlsx-Supp_Figure_7B-Unnamed_98
Genes (464): RGS7, DCC, ANK3, CDH13, CAMTA1, UBE3A, GRIN1, DNER, CLVS1, KCTD16, FAM135B, CACNA2D3, LIMCH1, SLC4A3, CALN1, CNTN5, UNC79, UNC5D, XKR4, SPTBN4, PARD3, KIAA1217, RGS6, NAALADL2, PHLPP1, SYBU, KIF21A, MDGA2, CELF4, TRPC5, PTPRD, ENAH, PBX1, TAFA2, ARAF, PAK3, SLC24A2, SRRM3, RAB3C, LRFN5, NYAP2, KIF1A, RIMS2, SPTAN1, SRGAP3, TAFA1, ADARB2, KSR2, KCNQ3, ERC2, PCDH11X, CFAP54, ERBB4, P2RY14, CDH11, STRBP, PHACTR1, NFASC, EML5, OSBPL6, CAMK2A, HS3ST4, ZFPM2, RIPOR2, LRRC4C, ELAVL3, FMN2, GLS, PRR16, SHISA9, FUT9, TNIK, USP29, LRRTM3, EFNA5, CDC42BPA, NPAS3, PLPPR1, GNAO1, SNTG1, DLGAP1, SYT1, SNAP91, AMPH, TNRC6C, PTPRN2, MMP16, GRIN2A, SGCD, RABGAP1L, DOK6, SH3RF3, MAPT, REPS2, ALCAM, HCN1, DOCK3, DPP6, GRIK2, RALYL, NTM, ABI2, DSCAML1, ATP2B4, SYN2, ASTN2, KCNH7, KIF26B, ROBO2, RBFOX3, HAP1, ACP1, BRINP3, NMNAT2, PDS5B, KCTD8, NEGR1, THRB, CDH4, RNF157, ARPP21, LINGO2, SORCS1, CAPS, GABRB3, NKAIN3, GALNT13, TIAM1, CAMKV, HECW2, SOBP, ARHGAP26, MAP2, CCDC148, SPOCK3, GRIP1, TRIM9, KCNJ6, SCN2A, WNK2, GRIA1, NALF1, SEZ6L, PRICKLE2, LSAMP, SYNE1, PAM, TMEM132B, NRG3, SLIT3, KCND2, SRPK2, GPM6A, WDR17, SLC4A10, ARMC9, GPR137C, SLC8A3, DCLK1, GRM1, NTNG1, OPCML, CNTN6, CHRM3, RFX3, LRRC7, UNC13C, SETBP1, PTPRR, TMEM108, ST6GALNAC5, EPHA5, MAP1B, DPYD, RTL4, UPP2, NRXN1, DAB1, GPHN, PDZRN4, ENOX1, TMEM130, SH3GL2, NWD2, PKNOX2, SLC7A14, PTPRN, PRKCE, KCND3, NXPH1, GALNTL6, PCDH9, CDH2, PRICKLE1, PIP5K1B, FARP1, HIVEP2, RBFOX1, AHI1, DGKI, KLHL29, SORBS2, SIDT1, FSTL5, CPE, LHFPL3, TRANK1, RIT2, RAPGEF6, RYR2, MATK, KLHDC10, CADPS, PRKG1, NELL1, ITPR1, NFIB, MAPK10, SORCS3, GPR158, XYLT1, FGF14, SCN8A, TSHZ2, HS6ST3, PDE1A, ANK2, KIRREL3, ANKFN1, RAPGEF4, CAMK4, MACROD2, EML6, GABRB1, FRMD5, CNTN1, CACNA2D1, GRIA2, EPB41L1, ME3, MTUS2, DYNC1I1, PCDH7, LRP1B, PLCXD3, LRRTM4, EDIL3, PKP4, CADM1, RYR3, NALCN, EPB41L3, CCDC88A, DNAJC6, TJP1, ADGRB3, KCNC2, ADAM22, SGCZ, ANKS1B, CTTNBP2, KCNIP4, IQSEC1, GRID1, CHSY3, EPHA7, PTCHD4, STXBP5L, GUCY1A2, DLG2, RIMS1, AFDN, NOL4, SLCO3A1, FRMPD4, PDE10A, IL1RAPL1, SEMA6D, JAZF1, KCNJ3, DNM3, CPEB3, CPLANE1, ATXN1, CACNB4, AFF3, KALRN, UBE2E2, DIP2C, ADAM12, CIT, ACACA, AK5, RASGRF1, ARFGEF3, CDH8, SYT16, CELF2, CCSER1, PLCB1, CNTNAP2, CTNND2, CADPS2, GRM8, PCDH15, MYT1L, NRCAM, ADGRL3, HECW1, PAK5, PPM1E, NCALD, TMEM178B, KCNQ5, FGF12, AGAP1, SLC35F1, ADGRB1, NEBL, GRIN2B, DTNB, ATP9A, SPOCK1, GABBR2, GRID2, NCAM1, NCOA1, TRERF1, JAKMIP2, SCN1A, HTR2C, SPTBN1, PI4KA, NRXN3, APP, SVOP, ROBO1, CDK14, PPFIA2, NRG2, EHBP1, TENM3, TNR, PTPRG, TENM4, PCDH17, CNTN3, NKAIN2, PDZD4, ICA1, GRIK1, GRM7, FRY, SGIP1, PCSK2, CSMD1, AUTS2, HMGCLL1, NTRK2, PTPRK, KCNAB1, GABRB2, CSMD2, CCDC85A, GABRA2, BAIAP3, ESRRG, SLIT2, GRAMD1B, UNC80, BICD1, GRM5, GRIA4, ANO3, ANKRD12, AFF2, ATRNL1, CDH18, PDE4DIP, TENM2, APBA2, GALNT17, PEX5L, MGAT4C, LDB2, ENTREP2, B3GALT1, SAMD12, REV3L, CPNE4, ATP1A3, KCNB2, ASTN1, GABRG3, PCLO, AGBL4, SLC2A13, SLC35F4, CTNNA2, OTUD7A, TMEM132D, SORBS1, BRINP1, PPP2R2B, CTNNA3, DPP10, UNC5C, MICAL3, TOX, IL1RAPL2, EPHA6, NTRK3, GPC6, NR2F2, SCHIP1, RGS17, GRIA3, PDE4B, PTPRZ1, NCAM2, CACNA1E, NELL2, TMEFF2, CADM2, PTK2, TENM1, LUZP2, NEXMIF, ADAM23, RBMS3, OXR1, CHL1, DENND5B, DGKB, CNKSR2, NEO1, MRTFB, CSRNP3, CACNA1C, DMD, NLGN1, NBEA, ABLIM2, NRG1, PDE4D, RORA, FNBP1L, DLGAP2, PTPRT, RBFOX2, ASIC2, KIF1B, KLF12, VEZT, KHDRBS2, CACNA1B, MAGI2, CNTN4, PLEKHA5, DLG1, TRPM3, DSCAM, CDH10, AKAP6

Column: 12993_2024_240_MOESM2_ESM.xlsx-Figure_3A_VolcanoPlots-Unnamed_58; 12993_2024_240_MOESM2_ESM.xlsx-Supp_Figure_7B-Unnamed_106
Genes (54): P2RY12, PAG1, MT-ND2, TGFBR1, UNC93B1, MT-ATP6, IFNGR1, SERINC3, INPP5D, TREM2, CTSS, FYB1, AGMO, CST3, SLCO2B1, CTSD, IKZF1, CD81, MT-CO3, LY86, MERTK, CAPS, ITGB5, HEXB, LAIR1, SPARC, MT-ND1, C1QC, DOCK8, SELPLG, CCND3, FCER1G, CSF1R, LGMN, GPR34, APBB1IP, ARHGAP45, LAPTM5, MT-CO2, C1QA, OTULINL, ADAP2, CCR5, MAN2B1, ZFHX3, C1QB, CYTH4, MT-ND4, CX3CR1, ANKRD44, ITGAM, ST3GAL6, MT-CO1, VSIR

Column: 12993_2024_240_MOESM2_ESM.xlsx-Figure_3A_VolcanoPlots-Unnamed_66; 12993_2024_240_MOESM2_ESM.xlsx-Supp_Figure_8A-Unnamed_50
Genes (578): FRMD4A, MAP2, TLCD3B, SLC35F1, TENM4, HIVEP3, DLG2, CTDSPL, PTPN5, CDK8, SLC44A5, CSGALNACT1, PGBD5, KLF12, ASTN2, KHDRBS3, RBFOX3, LRRTM4, SGSM2, GRIA3, CELF3, LRFN2, GALNTL6, ITPR1, ACTN1, PLEKHA5, PID1, NELL1, ALCAM, ROGDI, GUCY1A2, NTM, DOCK3, PIGK, JAKMIP2, FAM135B, SERGEF, PLCL2, ARPP21, DAB1, DLGAP1, KLHDC10, SLIT2, GRM7, ADCY8, TTC19, RABGAP1L, KCNIP4, ABR, WNK2, SCN1A, SNAP25, HDAC9, LARGE1, DNER, GRIN2A, SNTG1, KIAA1217, GABRA2, ATXN1, CSRNP3, DSCAM, CPNE4, SPRED2, FGD4, USP46, ICAM5, CELF1, PI4KA, CPNE6, DBN1, SORBS2, DIP2C, PDE1A, BRINP3, PLCB1, CLSTN2, EPHA10, NRCAM, CPLANE1, KIF5C, ST7, NPAS2, PAPOLA, SYN1, RALYL, NALF1, USP29, EPHA6, FSTL4, BRINP2, PPM1E, PTPRS, CNTN6, PDE4DIP, GLS, RAB40B, CACNA1E, PRKCE, GRIK5, GABRG3, NKAIN3, XYLT1, TANC2, MATK, PCDH15, CALN1, BMAL1, PLXNA2, CCDC148, NOVA2, SGIP1, ARHGEF25, SSBP2, DOK6, SPOCK1, HS3ST4, UNC13C, MCU, ADAM12, GPCPD1, CAMKV, RPS6KA3, TRIO, PACS1, SYP, INPP4B, TTLL11, BCL11A, RAPGEF5, ARHGEF9, SLIT3, CCNY, ADD2, THRB, ANKS1B, PDE10A, STAU2, PCDH7, RFX3, TIAM2, ANO3, SEZ6L, JAZF1, SLC35F4, TMTC1, MAGI3, SCN2A, OCRL, NRG1, ARMC9, RNF157, ATP6V0A1, AHCYL2, ERC1, CACNB2, PKNOX2, SYT16, ELAVL4, PHACTR1, RYR3, SLC4A10, ZFPM2, PRELID3A, AKT3, RBFOX1, DYNC1I1, SIPA1L1, FBXL17, SOBP, HELZ, CACNA1C, KSR2, KCND3, PPP1R1A, PCLO, SORBS1, CACNG3, DOCK7, UNC79, ADGRL3, DLGAP2, WWC1, GABBR2, FGF12, RABEP1, CACNA2D3, PAK3, RORA, ASTN1, KCNH7, CNTN4, MSRA, ENTREP2, VPS13A, FGF14, TRPC5, NEBL, CDH13, UTY, MAP1B, DENND1A, KCNQ5, PLXNA4, AHI1, GRM1, PTPRR, PPP2R2B, ABLIM1, P2RY14, DMD, GRIN2B, CAP2, ADGRA1, MYO5A, ZMYND11, AAK1, KCNN2, NRG3, FMN2, CAMK2A, SLC2A3, FBXL16, GRAMD1B, CBFA2T2, ARHGAP10, NRXN1, FRMPD4, CNNM1, KHDRBS2, CELF4, RASGRF1, SYN2, FGF13, NEDD4L, FAT3, PTPRT, CHRM3, SIRPA, SRGAP3, CHL1, ESYT2, XKR4, LINGO2, AKAP6, CAMK4, ATP2B2, CAMTA1, BCL11B, PDZRN3, FARP1, CFAP54, MRTFB, RASGEF1B, DLGAP4, RGS7, UNC80, DACH1, ICA1, CCSER1, NIN, RAPGEFL1, PACSIN1, MGAT4C, REEP1, TRERF1, NEXMIF, MACROD2, KCND2, TCF20, DPP6, NEGR1, CSMD1, CADPS2, DGKG, LMO7, HS2ST1, EPHA7, ME3, AFF3, LRFN5, RNF150, RGS17, RIMS2, NTNG1, SLC17A7, UNC5D, CAMKK2, PRKG1, NSF, EML5, FARS2, MAP2K4, GRIA2, CDH2, HTR2C, SRSF11, MTUS2, SOX5, NWD2, PKIA, NRXN3, ENAH, BAIAP2, PPP3CA, R3HDM1, ARL15, RYR2, HOOK1, GRM8, SGCD, ACVR2A, EFNA5, SYT1, SAMD12, PDE2A, NT5C2, EML6, ADCY9, KCNK10, SYNE1, RGS7BP, RGS6, NPTXR, STX1A, PPFIA2, GARNL3, RGL1, PTPRJ, GDA, CNTN5, CDH9, DLGAP3, RIPOR2, KCTD16, GABRB1, NOL4, AGBL4, CNTN3, DGKB, DCLK1, CDH18, PCSK2, PTCHD4, KCNB2, PRR16, SHISA9, PLPPR4, RASGEF1A, R3HDM2, LIN7A, ARSB, LRRC7, UBR3, RBFOX2, FUT9, CSNK1G1, TAFA1, TENM3, PIP5K1B, TMEM191C, ROBO2, PBX1, CHN1, SRRM4, GRM5, CERS6, MBD5, TENM2, PTPRN2, DNM1, TRANK1, FRY, RNF169, PLCXD3, RIT2, OPHN1, SCHIP1, HECW1, SLIT1, LINGO1, SRPK2, ANO6, ABI2, PCNX2, ROBO1, KLHL3, HOMER1, MCTP1, KCNJ3, OTUD7A, EXT1, SLC4A4, CACNA2D1, UBE3A, CADM1, RHBDL3, MLIP, PTPRN, LHFPL3, EIF4G3, SNAP91, SYT7, CTTNBP2, NRG2, GPR158, CELF5, NAV2, CCDC85A, ILDR2, PLPPR5, CNTN1, TRPM3, MYT1L, CACNA1B, ERC2, GRIA4, DTNB, CDH12, PRMT8, DAG1, CLIP1, ADGRB3, SPTBN4, DPP10, SLC2A13, GALNT13, NTRK3, RAP1GAP2, NAV3, TIAM1, ITPKA, KCNT2, CDK14, SHANK2, RTN4RL1, COL25A1, PFKP, RASAL2, NUMB, CHSY3, DPYD, BICDL1, HCN1, OSBPL6, SH3RF3, NPTN, AFF2, TMEM108, CNTNAP2, MADD, OPCML, SPTAN1, FBXO34, KLHL29, MED12L, CDH4, SVOP, MAP2K6, SRRM3, GALNT18, SNTB2, SYT14, ZMAT4, MYO16, APBA2, KCNH1, CLVS1, STXBP5L, GRK3, AK5, NTRK2, STXBP5, CTNND2, ATP8A2, GALNT17, RALGPS2, CADPS, ASIC2, GRIA1, KCNMA1, RIMBP2, SLC16A2, SYBU, SGCZ, GABRB2, SCN8A, GABRB3, ST6GALNAC5, LRRFIP1, LRRC4C, CAMK2D, CMIP, GRIN1, PTPRO, PDZD4, UNC13B, PALM, HS6ST3, MAPK10, CIT, ZEB1, PTK2B, LDB2, FNBP1L, ARHGAP26, PPM1L, SH3GL2, SSBP4, LMO3, ATRNL1, NMNAT2, TNR, SLC6A17, NCOA7, HIVEP2, MEF2C, DAPK1, PTPN12, RAPGEF4, CNKSR2, NYAP2, BRAF, RIMS1, TRIM9, PDZRN4, CADM2, CDH8, PRKAG2, CAPS, SIDT1, WDR17, RTL4, CACNA1D, KALRN, PTPRG, MMP16, ARHGAP6, CAMK1D, KCNC2, SV2B, ELAVL2, GRID1, DOCK4, LSAMP, KCNJ6, PRKCG, TNIK, DIAPH2, GPM6A, WIPF3, TMEM132D, EPHA5, FRAS1, TENM1, IQSEC2, NELL2, CCDC30, GRIP1, CELF2, SPHKAP, MICAL2, HAP1, IL1RAPL1, BRINP1, CACNA1A, NLGN1, PDE4D, TAFA2, SETBP1, EPHA3, ARFGEF3, BSN, EFR3A, TOX3, MACF1, FSTL5, DGKH

Column: 12993_2024_240_MOESM2_ESM.xlsx-Figure_3A_VolcanoPlots-Unnamed_74; 12993_2024_240_MOESM2_ESM.xlsx-Supp_Figure_8A-Unnamed_58
Genes (41): RNF220, PLCL1, ERBB4, PACRG, PTGDS, TUBB4A, CLDN11, APOD, CDH20, CD81, MAG, ZEB2, MT-CO2, FNBP1, NR1I4, MT-CO3, CAPS, BCAS1, MAL, PPP1R16B, PHLPP1, ST18, GJC3, MT-ND2, PRR5L, PLP1, SCD5, ASPA, MT-ND4, ENPP2, DOCK10, MOG, MT-CO1, SLC12A2, FA2H, MT-ND1, MBP, MT-ATP6, APOE, CD9, QKI

Column: 12993_2024_240_MOESM2_ESM.xlsx-Figure_3A_VolcanoPlots-Unnamed_82; 12993_2024_240_MOESM2_ESM.xlsx-Supp_Figure_8A-Unnamed_98
Genes (617): SGCD, SORCS3, AKAP6, DYNC1I1, RASGEF1A, RABGAP1L, CNTN4, NCALD, NLGN1, COL25A1, PTPRN2, BICD1, PHACTR1, OTUD7A, AOPEP, PLCB1, GRAMD1B, CDH2, ELAVL2, GALNT13, ACP1, SLIT3, DBN1, PHACTR3, GRM1, ADCY2, ADAM12, NCAM1, SLC4A4, ANK2, RALGAPA2, MICAL2, SRRM4, MATK, HS6ST3, CPNE4, BICDL1, FRMD5, CNKSR2, PPFIA2, SOX5, ADGRB3, UBE2E2, ADGRL3, HECW1, MAPK10, DLG1, GABRB2, GRIP1, KCNH1, PRKG1, CPEB3, RGS17, PTPRT, WIPF3, ICA1, PLEKHA5, AGAP1, PCDH9, SH3RF3, CACNG3, TRIM2, EPB41L4B, SORCS2, LRRFIP1, LRFN5, EPHA7, CHSY3, KCND2, CDH9, KHDRBS2, PTPRZ1, SPTBN4, DNM3, CAMK4, GRIK2, LMTK2, SYT1, SEZ6L, BCL11B, NEGR1, ESRRG, PCDH17, KCNQ3, CDC42BPA, LINGO2, CCDC85A, TSPAN5, CLVS1, SRRM3, LIN7A, TMEFF2, GRIA4, SLIT1, TMEM132B, FUT9, RASGRF1, CACNA2D1, SHANK2, HS6ST2, TIAM1, EML6, UNC80, AFF3, SRCIN1, GRIN1, DPYD, ERC2, ANO3, PAK3, PTPRS, CNTN1, DLGAP2, ENTREP2, SNAP25, CAPS, PAK5, THRB, ACACA, TOX, RAB3C, LSAMP, ADGRB1, LHFPL3, MAPT, SERPINI1, LMO7, PPP2R2B, ARPP21, MDGA2, ADD2, NSF, CALN1, DSCAM, DPP6, TOM1L2, PIP5K1B, NCKAP1, GABRA2, ANK3, DLGAP3, CADM1, DGKH, CHN1, AK5, DAPK1, OPCML, UNC5D, CAP2, PDZRN4, CSMD1, NEDD4L, LRFN2, PTCHD4, RFX3, TAFA1, AAK1, UPP2, STXBP5L, APBA2, SYN2, TMTC1, PCDH11X, UBE3A, KIF1A, ATP2B2, RBFOX2, PTPRD, DNAJC6, KCNJ6, KCNJ3, RFX7, CDH11, PDLIM7, SRGAP3, SLC2A13, NRXN3, ST7, MTUS2, ABLIM2, CCSER1, SGIP1, SETBP1, PKP4, EPHA6, CDK14, MLLT3, MICAL3, RUNX1T1, NCOA7, PTPRK, PKNOX2, GABRB1, GABRG3, CELF3, DGKI, DCLK1, PDE10A, SLC24A2, GPM6A, GPHN, RYR2, TAFA5, GRIN2B, HS3ST4, UNC13C, CNTN5, KIF5C, RAPGEF4, SHTN1, ELAVL3, PALM, NETO1, FRMPD4, AMPH, GRM7, SHISA9, EDA, CHRM3, GABBR2, FGF12, SCN8A, PRKCG, UNC13A, MMP16, ZRANB2, NAV1, NWD2, RIMS2, DLGAP1, KCNH7, TRPS1, NTRK3, GRIK1, RALYL, TMEM117, KIF21A, CACNA2D3, CDH10, SPOCK1, PTPRN, R3HDM1, SYT7, RYR3, CTNNA3, CLSTN2, SNAP91, ADCY8, WDR17, SYNPR, DOCK9, REV3L, MYO16, NKAIN2, SEMA6D, P2RY14, CNTNAP2, FMN2, ESYT2, RIPOR2, TTC19, GRIK5, CSMD2, GRIA2, SLC44A5, GRIA1, BCL11A, SEMA6A, SLC35F4, FRAS1, OSBPL10, DGKG, PACSIN1, WASF1, SLC8A3, GPATCH8, CAMKV, CHKA, SYNE1, SYN1, NRG3, FARP1, SIDT1, ADAM22, RGS7, FAM13C, SERGEF, IQSEC1, CADPS, DMD, CADM2, EPHA5, LMO3, LRP1B, ILDR2, FGF14, PCSK2, ITPR1, AGPAT4, KSR2, GRID1, PDE1A, DGKB, BSN, NTRK2, RBMS3, RGS6, SPRED2, MBD5, GLS, GNAO1, NALCN, NPTXR, EXT1, DNER, CADPS2, PBX1, TRIM46, ABI2, RHBDL3, PLPPR2, NDRG3, SLCO3A1, CIT, ASTN1, CACNA1C, CDH13, AUTS2, SCN3A, SVOP, HIVEP2, ERC1, JAKMIP2, GPC6, CHL1, PRICKLE2, NPAS3, CPLANE1, ANKRD28, ARHGAP6, ASIC2, KCNQ5, MLIP, PEX5L, PCSK5, MACROD2, SLC4A10, TMEM108, SPTAN1, BAIAP2, AFDN, DCC, DSCAML1, GABRA4, GALNT18, SLIT2, KIAA1217, TTLL11, CELF2, MAP2, NCAM2, REPS2, KCNMA1, SLC25A23, NYAP2, TOX3, NELL2, TMEM178B, CERS6, GABRB3, MRTFB, PDZD4, XKR4, KCNIP4, KIF1B, SLC44A1, CACNA1E, ENOX1, PTPRG, ST6GALNAC5, KCTD16, RIT2, ABLIM1, KCNIP3, PAM, CSRNP3, PCNX2, SYBU, KCNC2, ARHGAP32, MAGI2, NELL1, IL1RAPL2, BRINP2, PTK2, HECW2, SORCS1, SOBP, RASAL1, PLXNA2, KIRREL3, DOCK3, UNC79, CSGALNACT1, PDE2A, ABHD18, GUCY1A2, GMCL1, SLC35F1, CAMK2A, DENND5B, UNC5C, USP29, CNTN6, DCAF6, PTPRR, GALNTL6, EPHA3, NLK, LRRC4C, UNC13B, ADARB2, NFIB, ERBB4, ANKS1B, PPM1E, OXR1, DACH1, STRBP, APP, DIP2C, PDZD2, HCN1, SV2B, KALRN, NRCAM, EDIL3, BRINP3, SCN2A, SLC7A14, SGSM1, CACNB4, EFNA5, ALCAM, CELF4, ARHGAP44, TMEM132D, SPOCK2, PSD3, DPP10, SNTG1, B3GALT1, SPOCK3, FSTL5, ARMC9, LRRC7, SCN1A, CTNNA2, SGCZ, ICAM5, WSCD2, RASGEF1B, BRINP1, EML5, KCNK10, DMXL2, ATP2B4, JAZF1, NBEA, ME3, CFAP54, PDE4DIP, BRAF, DLG2, ACYP2, NEBL, TENM4, FSTL4, GPR158, TENM1, LINGO1, PI4KA, UTY, TNRC6C, RBFOX1, TRIM9, GRM5, TENM2, NKAIN3, GLRB, DTNB, TRERF1, NALF1, TENM3, CDH4, ATRNL1, CCDC88A, GALNT17, KLHL29, EPHA10, PCDH7, SORBS1, LRRTM3, DTNA, MYO5A, ATP9A, MAGI1, STXBP1, AGBL4, NRXN1, MGAT4C, ACTN1, CACNA1B, CCDC30, NCOA1, SAMD12, AHI1, NAALADL2, GRIN2A, KCND3, CAMTA1, EFR3B, AHCYL2, TAFA2, ENAH, CDH18, TRPM3, ROBO1, DAB1, ROBO2, FAM135B, ANKFN1, NOL4, CTNND2, MSRA, TMEM191C, AFF2, NEO1, FRY, PDZRN3, ZFPM2, GRM8, SEC61A2, DYNC1I2, RALGAPA1, SLC17A7, PCLO, FAM219A, ARHGAP26, NTNG1, NRG2, YLPM1, SPTBN1, GRID2, SYT16, NRP2, RORA, OSBPL6, NFASC, SLC25A27, AKT3, EHBP1, SCHIP1, CDH8, RIMS1, KLF12, EPB41L1, LIMCH1, TNIK, RNF157, KCNAB1, PRICKLE1, ZFYVE9, WNK2, KCNB2, THSD7A, PIGK, ATXN1, IL1RAPL1, PLCXD3, TNR, NDST3, DOK6, ZMAT4, TJP1, NRG1, CNTN3, PCDH15, SH3GL2, RIMBP2, RTL4, CTDSPL, CPE, PRKCE, RBFOX3, RAB11FIP4, XYLT1, RGS7BP, PDE4D, MAP1B, WWC1, NMNAT2, RELN, NTM, LRRTM4, CTTNBP2, CDH12, PDE4B, SORBS2, SPHKAP, RNF150, REEP1, GRIA3, MYT1L, HTR2C, HOMER1, MPPED2
